Paper: PMC8427129 (part 2 of 2)
Source: Rummagene, which extracts columns of genes from supplementary tables. Genes are given as human symbols even where the study used another organism, and not in the table's order.

Column: FEB2-595-2350-s004.xlsx-DEG_48vs72-symbol
Caption: the same contrasts. At 72 hpi, we identified 3464 DEGs and 883 DEPs (Table **S1**)  Table S1. Differentially expressed genes and proteins  Click here for additional data file
Genes (1017): AAMP, ABCA5, ABCB8, ABCC2, ABHD14A-ACY1, ABL1, ABLIM3, ACACA, ACAD11, ACAP3, ACIN1, ACOT7, ACSL1, ACSL3, ACSM2B, ACSM3, ACSS2, ACSS3, ACTB, ACTG1, ACTN1, ACTN4, ADGRD1, ADI1, ADISSP, ADRM1, AFF4, AFP, AGFG2, AGMAT, AGPAT2, AGRN, AGTR1, AKAP9, AKR1C1, AKR1C2, ALB, ALCAM, ALDH16A1, ALDH1L2, ALDOA, ALPK3, ALYREF, ANAPC11, ANG, ANKRD11, ANKRD13D, AOX1, AP1B1, AP1M1, AP2A1, AP2M1, AP2S1, APOH, APRT, ARFGAP3, ARFGEF1, ARFGEF3, ARHGDIA, ARHGEF1, ARHGEF10L, ARHGEF18, ARID3A, ARL6IP4, ARMC6, ARPC1B, ARPC4, ARRDC3, ASL, ASNS, ASPNAT, ATAD3A, ATAD3B, ATF3, ATM, ATP13A1, ATP5F1D, ATP5F1E, ATP5MC1, ATP5ME, ATP5MF, ATP5MF-PTCD1, ATP5MG, ATP5MK, ATP6V1F, AURKAIP1, AURKB, B3GAT3, BAX, BCAR1, BCAT2, BCL2L12, BCL9L, BCR, BEX3, BHLHE40, BIN1, BIRC5, BLTP1, BMF, BOLA2B, BOP1, BORCS8, BRAT1, BRMS1, BSG, BTAF1, BTBD2, C12orf57, C19orf53, C2, C3, C4A, C4B, C5, C8A, C8B, CACTIN, CALM3, CALR, CAPN1, CAPN15, CASKIN2, CAVIN1, CBS, CBX2, CCAR2, CCDC12, CCDC124, CCDC167, CCDC186, CCDC86, CCL20, CCNB1IP1, CCNF, CCNG1, CCNI, CCNL1, CCPG1, CD151, CD320, CD46, CD7, CDC34, CDC37, CDC42EP1, CDC42EP4, CDCA5, CDH1, CDT1, CEACAM1, CEBPA, CEBPG, CENPB, CENPM, CENPX, CFB, CFH, CFHR1, CFI, CFL1, CGN, CHAF1A, CHCHD2, CHERP, CHID1, CHLSN, CHMP1A, CHPF, CHST13, CHTF18, CITED2, CKB, CLCN3, CLDN12, CLIP1, CLIP2, CLN6, CLPTM1, CLUH, CNN2, CNOT12, CNP, COASY, COG6, COL11A1, COL26A1, COL27A1, COMMD4, COPA, COPE, COQ8A, CORO1B, COTL1, COX6B1, CP, CPD, CPSF1, CPT1A, CREB5, CRELD2, CSK, CSNK1G2, CST3, CTBP1, CTH, CTNND1, CXXC5, CYB561A3, CYBA, CYCS, CYP3A5, CYP51A1, DAB2, DAZAP1, DBN1, DCAF10, DDAH2, DDC, DDIT3, DDX11, DDX17, DDX39A, DDX49, DDX54, DENND4A, DENND4C, DGCR2, DHFR, DHRS7, DHX30, DHX37, DMXL2, DNAJC11, DNAJC5, DNM2, DNMT1, DOT1L, DPH2, DPP3, DPP9, DPYD, DRAM1, DSG2, DST, DTYMK, DUS1L, DUSP16, DUSP5, DUSP9, DVL1, DYNC2I2, DYNLL1, DYNLRB1, E2F1, ECHS1, EDC4, EDEM3, EDF1, EEF1D, EFNA1, EGFL7, EHD1, EHMT2, EIF1, EIF2A, EIF3C, EIF3E, EIF3G, EIF3L, EIF4A2, EIF4B, EIF4G1, EIF5A, ELF3, ELOB, ELOVL6, EMC10, ENPP1, ENTPD5, ENY2, EPHB4, EPN1, ERF, ERRFI1, ESPL1, ETFB, EWSR1, EXOSC5, EZR, F11R, F13B, F5, FABP3, FADS1, FAM13A, FAM151A, FAM174C, FAM234A, FAM47E-STBD1, FANCA, FARSA, FASTK, FASTKD4, FAU, FBRSL1, FBXO2, FBXW5, FCGRT, FEN1, FGA, FGB, FGF19, FGFR3, FGFR4, FGG, FGL1, FIS1, FKBP8, FKTN, FLAD1, FLNA, FLOT2, FLRT3, FMC1-LUC7L2, FN1, FNTA, FOXK2, FOXP4, FSCN1, FST, FURIN, FZR1, GAA, GADD45GIP1, GAK, GALK1, GALNT2, GAMT, GARS1, GATAD2A, GBE1, GC, GCC2, GCHFR, GCLM, GCN1, GCNT3, GET3, GFPT1, GIGYF1, GIPC1, GK, GLYCTK, GLYR1, GNA11, GNB2, GOLGA4, GOLGA5, GOLGB1, GPAA1, GPAM, GPC3, GPC6, GPER1, GPI, GPS1, GPX1, GRK6, GRN, GRWD1, GSTA1, GSTP1, GTF2F1, GTF3C1, GTF3C5, GUK1, H1-10, H1-2, H2AX, H2AZ1, H2BC12, H3-3A, H3-3B, HAVCR1, HCAR3, HCFC1, HDGFL2, HDHD5, HERPUD1, HEXB, HEXIM1, HGS, HIC2, HIRA, HMG20B, HMGA1, HMGCR, HMGCS1, HNF1A, HNRNPA0, HNRNPA1L3, HNRNPM, HOOK1, HP, HPGD, HSD17B10, HSF1, HSPA1A, HSPA1B, HSPB1, HSPBP1, HSPG2, HYAL2, HYOU1, IBTK, ICAM1, ICMT, ID1, ID3, IFI30, IFRD1, IFRD2, IGDCC3, IGFBP1, IL13RA1, IL32, IL6ST, ILF3, IMPDH1, INCENP, INF2, INHBE, INO80E, INSIG1, INSIG2, INTS1, INTS11, IPO4, IRAK1, IRF3, ISOC2, ITIH1, ITIH3, ITM2B, ITM2C, ITPA, ITPR2, JMJD1C, JMJD8, JPT1, JUN, JUP, KHSRP, KIAA0232, KIAA2013, KIF18B, KIF22, KIFC1, KIFC3, KLC2, KLF6, KLHL24, KMT2B, KMT2C, KRT18, KRT19, KRT8, LAMA5, LAMTOR4, LETM1, LETMD1, LGALS3, LGALS8, LGSN, LIG1, LLGL2, LMAN1, LMAN2, LMF2, LMNA, LMNB2, LONP1, LPP, LRBA, LRP3, LRP5, LRPAP1, LRRC61, LRWD1, LSM3, LSM4, LSM7, LUC7L2, LYPLA2, LYZ, LZTS2, MAEA, MAN2A1, MAP1LC3B, MAP2K2, MAP3K11, MAPK1IP1L, MAPK6, MARCKSL1, MAT1A, MAZ, MBD3, MBL2, MCM2, MCM5, MCM7, MCRIP1, MCRIP2, MCRS1, MDH2, MDK, ME1, MEA1, MED15, MED16, MED22, MGAT2, MIA2, MIA3, MIF, MIGA1, MINK1, MKLN1, MLEC, MLST8, MON2, MRPL11, MRPL28, MRPL38, MRPL4, MRPL41, MRPS12, MRPS2, MRPS34, MSMO1, MSRB1, MT-CO1, MT-CO2, MT-ND2, MT2A, MTFP1, MTG2, MTHFD2, MTUS1, MUC15, MYBBP1A, MYBL2, MYCN, MYH9, MYL6, MYO9B, MZT2B, N4BP2, N4BP2L2, NAA38, NAA60, NACC1, NAMPT, NAPRT, NCAPH2, NCLN, NDUFA11, NDUFA13, NDUFA3, NDUFA6, NDUFA7, NDUFB4, NDUFB7, NDUFB8, NDUFC2, NDUFS5, NDUFS6, NDUFS7, NDUFS8, NDUFV1, NELFA, NELFB, NES, NFKBIZ, NHERF1, NHERF2, NHP2, NIBAN2, NINJ1, NME1, NME1-NME2, NME4, NOC2L, NOP14, NOP2, NOSIP, NPC1, NPTX2, NR1D2, NR1H2, NTMT1, NTS, NUBP2, NUDC, NUDT1, NUP62, OAZ1, OGFR, OPTN, OSMR, OST4, OTUB1, P4HA1, P4HB, PACSIN2, PAFAH1B3, PAK4, PAN2, PANK3, PAXX, PC, PCBP1, PCLAF, PCNX3, PDAP1, PDIA4, PDLIM7, PELP1, PEPD, PES1, PFAS, PFKL, PFN1, PGAM1, PGAM5, PGAP6, PHB1, PHKA2, PHPT1, PHRF1, PIEZO1, PIK3C2A, PIKFYVE, PIN1, PITPNM1, PKM, PKMYT1, PKN3, PLCB1, PLEC, PLEKHA1, PLG, PLIN2, PLK1, PLOD2, PLOD3, PLXNA1, PLXND1, PMPCA, PNCK, PNPLA6, POLD1, POLD2, POLE, POLR1A, POLR2E, POLR2F, POLR2J, POLR2L, POLR3H, POLRMT, POP7, PPAN, PPARA, PPARG, PPDPF, PPIB, PPIL2, PPM1F, PPP1CA, PPP1R12C, PPP1R14B, PPP1R16A, PPP1R3C, PPP2R1A, PPP5C, PPP6R1, PQBP1, PRDX2, PRKAB2, PRKCSH, PRMT1, PRMT2IP, PRMT7, PROS1, PRPF19, PRPF31, PRR12, PRRC2A, PSMA7, PSMB3, PSMB6, PSMC3, PSMC4, PTBP1, PTGES2, PTP4A1, PTPA, PTPRH, PTPRM, PUF60, PYGB, PYGL, RAB11B, RAB1B, RAB43, RAB5C, RABL6, RAD23A, RAI1, RALY, RANBP1, RANBP3, RANGAP1, RASSF7, RAVER1, RBM10, RBM14, RBM42, RBP4, RCC1, RCC2, RDH11, RECQL4, REEP6, REPIN1, RERE, REXO1, RFXANK, RHBDD3, RHOT2, RIT1, RNF103, RNF126, RNF19A, RNF40, RNF44, RNH1, RNPS1, ROMO1, RPAP1, RPL18, RPL18A, RPL28, RPL35, RPL36, RPL5, RPL8, RPL9, RPLP1, RPLP2, RPS10, RPS15, RPS19BP1, RPS20, RPS21, RPS28, RPS3A, RPS5, RPS6KB2, RPS9, RPTOR, RRP12, RRS1, RUVBL2, RXRA, S100A10, SAFB, SAMD4B, SAP18, SAPCD2, SARDH, SART1, SAT2, SBF1, SC5D, SCAF1, SCAMP4, SCAND1, SCD, SCRIB, SDC1, SDF2L1, SDF4, SEC24A, SEC61B, SELENOH, SELENOO, SEMA6B, SEPHS1, SEPTIN9, SERF2, SERINC1, SERPINA3, SERPINB1, SERPINC1, SERPIND1, SERPINE1, SERPING1, SERPINH1, SESTD1, SETD1A, SF3A2, SF3B4, SF3B5, SFN, SGK1, SGSM3, SGTA, SH3BP2, SH3GL1, SH3GLB1, SHKBP1, SIPA1L3, SIX5, SKIC3, SLC19A3, SLC20A1, SLC22A9, SLC25A1, SLC25A10, SLC25A11, SLC25A39, SLC25A6, SLC29A4, SLC2A1, SLC2A4RG, SLC35D2, SLC38A10, SLC38A2, SLC4A2, SLC66A2, SLC75A1, SLC7A11, SLC7A2, SLCO1A2, SLCO1B3, SMARCA4, SMARCB1, SMG5, SMN1, SMPD4, SMTN, SNRNP70, SNRPB, SNRPC, SNRPD2, SNX14, SOD1, SOD2, SORBS1, SPNS1, SPOUT1, SPTAN1, SPTBN2, SQLE, SRM, SRRT, SRSF2, SRXN1, SSNA1, SSR4, ST3GAL2, ST6GAL1, STARD4, STK11, STRN4, STUB1, STX3, SULT1C2, SULT2A1, SYMPK, SYNM, SZRD1, TAB2, TAB3, TACC3, TADA3, TAF15, TAF6, TALDO1, TAOK2, TAX1BP3, TBC1D16, TBC1D9B, TBL3, TCF3, TCOF1, TECR, TF, TFPI, THAP4, THAP7, THOP1, TIMM10, TIMM13, TIMM17B, TIMM8B, TK1, TLE5, TM4SF1, TM9SF1, TMA7, TMC6, TMED1, TMEM109, TMEM132A, TMEM140, TMEM161A, TMEM176A, TMEM176B, TMEM39A, TMEM45B, TMF1, TMSB10, TMUB1, TNFRSF10B, TNKS2, TNPO2, TNRC18, TNS1, TOMM20, TOMM22, TOMM40, TONSL, TOP3B, TP53INP1, TP53INP2, TPM2, TPM3, TPT1, TRABD, TRAF7, TRIB3, TRIM28, TRMT2A, TROAP, TRPM7, TSHZ2, TSPAN4, TSR2, TTC17, TTLL12, TTYH3, TUBB, TUBB2A, TUBB4B, TUBB6, TUBG1, TUFM, TXNIP, TYK2, TYRO3, U2AF2, UBA1, UBC, UBD, UBE2H, UBE2O, UBE2S, UBL5, UBQLN4, UFM1, UGDH, UGT2B4, UHRF1, UPF1, UQCC3, UQCR10, UQCR11, URM1, USP32, USP34, USP5, UTRN, VARS1, VASN, VASP, VLDLR, VPS13C, VWA1, WDR1, WDR18, WDR62, WDR81, WFS1, WIZ, XAB2, XBP1, XPOT, XRN1, YBX1, ZBTB17, ZC3H18, ZC3H7B, ZDBF2, ZDHHC12, ZFAND5, ZGPAT, ZNF33A, ZNF598, ZNF787, ZNF91, ZNHIT1, ZNRD2, ZYX

Column: FEB2-595-2350-s004.xlsx-DEG_48vs72-hgnc_id
Caption: the same contrasts. At 72 hpi, we identified 3464 DEGs and 883 DEPs (Table **S1**)  Table S1. Differentially expressed genes and proteins  Click here for additional data file
Genes (1017): AAMP, ABCA5, ABCB8, ABCC2, ABHD14A-ACY1, ABL1, ABLIM3, ACACA, ACAD11, ACAP3, ACIN1, ACOT7, ACSL1, ACSL3, ACSM2B, ACSM3, ACSS2, ACSS3, ACTB, ACTG1, ACTN1, ACTN4, ADGRD1, ADI1, ADISSP, ADRM1, AFF4, AFP, AGFG2, AGMAT, AGPAT2, AGRN, AGTR1, AKAP9, AKR1C1, AKR1C2, ALB, ALCAM, ALDH16A1, ALDH1L2, ALDOA, ALPK3, ALYREF, ANAPC11, ANG, ANKRD11, ANKRD13D, AOX1, AP1B1, AP1M1, AP2A1, AP2M1, AP2S1, APOH, APRT, ARFGAP3, ARFGEF1, ARFGEF3, ARHGDIA, ARHGEF1, ARHGEF10L, ARHGEF18, ARID3A, ARL6IP4, ARMC6, ARPC1B, ARPC4, ARRDC3, ASL, ASNS, ASPNAT, ATAD3A, ATAD3B, ATF3, ATM, ATP13A1, ATP5F1D, ATP5F1E, ATP5MC1, ATP5ME, ATP5MF, ATP5MF-PTCD1, ATP5MG, ATP5MK, ATP6V1F, AURKAIP1, AURKB, B3GAT3, BAX, BCAR1, BCAT2, BCL2L12, BCL9L, BCR, BEX3, BHLHE40, BIN1, BIRC5, BLTP1, BMF, BOLA2B, BOP1, BORCS8, BRAT1, BRMS1, BSG, BTAF1, BTBD2, C12orf57, C19orf53, C2, C3, C4A, C4B, C5, C8A, C8B, CACTIN, CALM3, CALR, CAPN1, CAPN15, CASKIN2, CAVIN1, CBS, CBX2, CCAR2, CCDC12, CCDC124, CCDC167, CCDC186, CCDC86, CCL20, CCNB1IP1, CCNF, CCNG1, CCNI, CCNL1, CCPG1, CD151, CD320, CD46, CD7, CDC34, CDC37, CDC42EP1, CDC42EP4, CDCA5, CDH1, CDT1, CEACAM1, CEBPA, CEBPG, CENPB, CENPM, CENPX, CFB, CFH, CFHR1, CFI, CFL1, CGN, CHAF1A, CHCHD2, CHERP, CHID1, CHLSN, CHMP1A, CHPF, CHST13, CHTF18, CITED2, CKB, CLCN3, CLDN12, CLIP1, CLIP2, CLN6, CLPTM1, CLUH, CNN2, CNOT12, CNP, COASY, COG6, COL11A1, COL26A1, COL27A1, COMMD4, COPA, COPE, COQ8A, CORO1B, COTL1, COX6B1, CP, CPD, CPSF1, CPT1A, CREB5, CRELD2, CSK, CSNK1G2, CST3, CTBP1, CTH, CTNND1, CXXC5, CYB561A3, CYBA, CYCS, CYP3A5, CYP51A1, DAB2, DAZAP1, DBN1, DCAF10, DDAH2, DDC, DDIT3, DDX11, DDX17, DDX39A, DDX49, DDX54, DENND4A, DENND4C, DGCR2, DHRS7, DHX30, DHX37, DMXL2, DNAJC11, DNAJC5, DNM2, DNMT1, DOT1L, DPH2, DPP3, DPP9, DPYD, DRAM1, DSG2, DST, DTYMK, DUS1L, DUSP16, DUSP5, DUSP9, DVL1, DYNC2I2, DYNLL1, DYNLRB1, E2F1, ECHS1, EDC4, EDEM3, EDF1, EEF1D, EFNA1, EGFL7, EHD1, EHMT2, EIF1, EIF2A, EIF3C, EIF3E, EIF3G, EIF3L, EIF4A2, EIF4B, EIF4G1, EIF5A, ELF3, ELOB, ELOVL6, EMC10, ENPP1, ENTPD5, ENY2, EPHB4, EPN1, ERF, ERRFI1, ESPL1, ETFB, EWSR1, EXOSC5, EZR, F11R, F13B, F5, FABP3, FADS1, FAM13A, FAM151A, FAM174C, FAM234A, FAM47E-STBD1, FANCA, FARSA, FASTK, FASTKD4, FAU, FBRSL1, FBXO2, FBXW5, FCGRT, FEN1, FGA, FGB, FGF19, FGFR3, FGFR4, FGG, FGL1, FIS1, FKBP8, FKTN, FLAD1, FLNA, FLOT2, FLRT3, FMC1-LUC7L2, FN1, FNTA, FOXK2, FOXP4, FSCN1, FST, FURIN, FZR1, GAA, GADD45GIP1, GAK, GALK1, GALNT2, GAMT, GARS1, GATAD2A, GBE1, GC, GCC2, GCHFR, GCLM, GCN1, GCNT3, GET3, GFPT1, GIGYF1, GIPC1, GK, GLYCTK, GLYR1, GNA11, GNB2, GOLGA4, GOLGA5, GOLGB1, GPAA1, GPAM, GPC3, GPC6, GPER1, GPI, GPS1, GPX1, GRK6, GRN, GRWD1, GSTA1, GSTP1, GTF2F1, GTF3C1, GTF3C5, GUK1, H1-10, H1-2, H2AX, H2AZ1, H2BC12, H3-3A, H3-3B, HAVCR1, HCAR3, HCFC1, HDGFL2, HDHD5, HERPUD1, HEXB, HEXIM1, HGS, HIC2, HIRA, HMG20B, HMGA1, HMGCR, HMGCS1, HNF1A, HNRNPA0, HNRNPA1L3, HNRNPM, HOOK1, HP, HPGD, HSD17B10, HSF1, HSPA1A, HSPA1B, HSPB1, HSPBP1, HSPG2, HYAL2, HYOU1, IBTK, ICAM1, ICMT, ID1, ID3, IFI30, IFRD1, IFRD2, IGDCC3, IGFBP1, IL13RA1, IL32, IL6ST, ILF3, IMPDH1, INCENP, INF2, INHBE, INO80E, INSIG1, INSIG2, INTS1, INTS11, IPO4, IRAK1, IRF3, ISOC2, ITIH1, ITIH3, ITM2B, ITM2C, ITPA, ITPR2, JMJD1C, JMJD8, JPT1, JUN, JUP, KHSRP, KIAA0232, KIAA2013, KIF18B, KIF22, KIFC1, KIFC3, KLC2, KLF6, KLHL24, KMT2B, KMT2C, KRT18, KRT19, KRT8, LAMA5, LAMTOR4, LETM1, LETMD1, LGALS3, LGALS8, LGSN, LIG1, LLGL2, LMAN1, LMAN2, LMF2, LMNA, LMNB2, LONP1, LPP, LRBA, LRP3, LRP5, LRPAP1, LRRC61, LRWD1, LSM3, LSM4, LSM7, LUC7L2, LYPLA2, LYZ, LZTS2, MAEA, MAN2A1, MAP1LC3B, MAP2K2, MAP3K11, MAPK1IP1L, MAPK6, MARCKSL1, MAT1A, MAZ, MBD3, MBL2, MCM2, MCM5, MCM7, MCRIP1, MCRIP2, MCRS1, MDH2, MDK, ME1, MEA1, MED15, MED16, MED22, MGAT2, MIA2, MIA3, MIF, MIGA1, MINK1, MKLN1, MLEC, MLST8, MON2, MRPL11, MRPL28, MRPL38, MRPL4, MRPL41, MRPS12, MRPS2, MRPS34, MSMO1, MSRB1, MT-CO1, MT-CO2, MT-ND2, MT2A, MTFP1, MTG2, MTHFD2, MTUS1, MUC15, MYBBP1A, MYBL2, MYCN, MYH9, MYL6, MYO9B, MZT2B, N4BP2, N4BP2L2, NAA38, NAA60, NACC1, NAMPT, NAPRT, NCAPH2, NCLN, NDUFA11, NDUFA13, NDUFA3, NDUFA6, NDUFA7, NDUFB4, NDUFB7, NDUFB8, NDUFC2, NDUFS5, NDUFS6, NDUFS7, NDUFS8, NDUFV1, NELFA, NELFB, NES, NFKBIZ, NHERF1, NHERF2, NHP2, NIBAN2, NINJ1, NME1, NME1-NME2, NME4, NOC2L, NOP14, NOP2, NOSIP, NPC1, NPTX2, NR1D2, NR1H2, NTMT1, NTS, NUBP2, NUDC, NUDT1, NUP62, OAZ1, OGFR, OPTN, OSMR, OST4, OTUB1, P4HA1, P4HB, PACSIN2, PAFAH1B3, PAK4, PAN2, PANK3, PAXX, PC, PCBP1, PCLAF, PCNX3, PDAP1, PDIA4, PDLIM7, PELP1, PEPD, PES1, PFAS, PFKL, PFN1, PGAM1, PGAM5, PGAP6, PHB1, PHKA2, PHPT1, PHRF1, PIEZO1, PIK3C2A, PIKFYVE, PIN1, PITPNM1, PKM, PKMYT1, PKN3, PLCB1, PLEC, PLEKHA1, PLG, PLIN2, PLK1, PLOD2, PLOD3, PLXNA1, PLXND1, PMPCA, PNCK, PNPLA6, POLD1, POLD2, POLE, POLR1A, POLR2E, POLR2F, POLR2J, POLR2L, POLR3H, POLRMT, POP7, PPAN, PPARA, PPARG, PPDPF, PPIB, PPIL2, PPM1F, PPP1CA, PPP1R12C, PPP1R14B, PPP1R16A, PPP1R3C, PPP2R1A, PPP5C, PPP6R1, PQBP1, PRDX2, PRKAB2, PRKCSH, PRMT1, PRMT2IP, PRMT7, PROS1, PRPF19, PRPF31, PRR12, PRRC2A, PSMA7, PSMB3, PSMB6, PSMC3, PSMC4, PTBP1, PTGES2, PTP4A1, PTPA, PTPRH, PTPRM, PUF60, PYGB, PYGL, RAB11B, RAB1B, RAB43, RAB5C, RABL6, RAD23A, RAI1, RALY, RANBP1, RANBP3, RANGAP1, RASSF7, RAVER1, RBM10, RBM14, RBM42, RBP4, RCC1, RCC2, RDH11, RECQL4, REEP6, REPIN1, RERE, REXO1, RFXANK, RHBDD3, RHOT2, RIT1, RNF103, RNF126, RNF19A, RNF40, RNF44, RNH1, RNPS1, ROMO1, RPAP1, RPL18, RPL18A, RPL28, RPL35, RPL36, RPL5, RPL8, RPL9, RPLP1, RPLP2, RPS10, RPS15, RPS19BP1, RPS20, RPS21, RPS28, RPS3A, RPS5, RPS6KB2, RPS9, RPTOR, RRP12, RRS1, RUVBL2, RXRA, S100A10, SAFB, SAMD4B, SAP18, SAPCD2, SARDH, SART1, SAT2, SBF1, SC5D, SCAF1, SCAMP4, SCAND1, SCD, SCRIB, SDC1, SDF2L1, SDF4, SEC24A, SEC61B, SELENOH, SELENOO, SEMA6B, SEPHS1, SEPTIN9, SERF2, SERINC1, SERPINA3, SERPINB1, SERPINC1, SERPIND1, SERPINE1, SERPING1, SERPINH1, SESTD1, SETD1A, SF3A2, SF3B4, SF3B5, SFN, SGK1, SGSM3, SGTA, SH3BP2, SH3GL1, SH3GLB1, SHKBP1, SIPA1L3, SIX5, SKIC3, SLC19A3, SLC20A1, SLC22A9, SLC25A1, SLC25A10, SLC25A11, SLC25A39, SLC25A6, SLC29A4, SLC2A1, SLC2A4RG, SLC35D2, SLC38A10, SLC38A2, SLC4A2, SLC66A2, SLC75A1, SLC7A11, SLC7A2, SLCO1A2, SLCO1B3, SMARCA4, SMARCB1, SMG5, SMN1, SMPD4, SMTN, SNRNP70, SNRPB, SNRPC, SNRPD2, SNX14, SOD1, SOD2, SORBS1, SPNS1, SPOUT1, SPTAN1, SPTBN2, SQLE, SRM, SRRT, SRSF2, SRXN1, SSNA1, SSR4, ST3GAL2, ST6GAL1, STARD4, STK11, STRN4, STUB1, STX3, SULT1C2, SULT2A1, SYMPK, SYNM, SZRD1, TAB2, TAB3, TACC3, TADA3, TAF15, TAF6, TALDO1, TAOK2, TAX1BP3, TBC1D16, TBC1D9B, TBL3, TCF3, TCOF1, TECR, TF, TFPI, THAP4, THAP7, THOP1, TIMM10, TIMM13, TIMM17B, TIMM8B, TK1, TLE5, TM4SF1, TM9SF1, TMA7, TMC6, TMED1, TMEM109, TMEM132A, TMEM140, TMEM161A, TMEM176A, TMEM176B, TMEM39A, TMEM45B, TMF1, TMSB10, TMUB1, TNFRSF10B, TNKS2, TNPO2, TNRC18, TNS1, TOMM20, TOMM22, TOMM40, TONSL, TOP3B, TP53INP1, TP53INP2, TPM2, TPM3, TPT1, TRABD, TRAF7, TRIB3, TRIM28, TRMT2A, TROAP, TRPM7, TSHZ2, TSPAN4, TSR2, TTC17, TTLL12, TTYH3, TUBB, TUBB2A, TUBB4B, TUBB6, TUBG1, TUFM, TXNIP, TYK2, TYRO3, U2AF2, UBA1, UBC, UBD, UBE2H, UBE2O, UBE2S, UBL5, UBQLN4, UFM1, UGDH, UGT2B4, UHRF1, UPF1, UQCC3, UQCR10, UQCR11, URM1, USP32, USP34, USP5, UTRN, VARS1, VASN, VASP, VLDLR, VPS13C, VWA1, WDR1, WDR18, WDR62, WDR81, WFS1, WIZ, XAB2, XBP1, XPOT, XRN1, YBX1, ZBTB17, ZC3H18, ZC3H7B, ZDBF2, ZDHHC12, ZFAND5, ZGPAT, ZNF33A, ZNF598, ZNF787, ZNF91, ZNG1C, ZNHIT1, ZNRD2, ZYX
